Gene lists read by software from the paper's tables and supplementary files (Rummagene). Names were converted to human gene symbols, whatever the organism studied; row order is not kept.

Genes (673): AADACL4, AASDHPPT, ACADS, ACOT11, ACOT7, ACVR1, ADAMTS18, ADCY1, ADD2, ADD3, ADGRG6, AGGF1, AK3, AKAIN1, AKAP19, AKIRIN2, AKTIP, AMPH, ANGPTL2, ANKRD24, ANKRD40, ANKRD66, ANXA2, ANXA7, AOAH, AP3B1, AP3M1, AP4E1, APBA1, APH1A, APOD, AQR, ARFGEF1, ARHGAP24, ARHGAP26, ARHGEF3, ARMC2, ARRDC4, ASIC2, ASTE1, ASZ1, ATOH8, ATP10A, ATP1A1, B4GALT6, BANP, BASP1, BBS12, BBS5, BCL2L13, BCL9L, BEND3, BIN1, BIRC2, BMAL2, BMERB1, BNIP2, BOD1L1, BOK, BORCS5, BST1, BTBD3, C21orf91, C6orf52, C7, C9orf40, C9orf85, CABP7, CADPS, CALB1, CALB2, CALN1, CAMK2B, CAMK2N1, CAPRIN1, CASP2, CAST, CAT, CBFA2T3, CBFB, CCDC149, CCDC6, CCDC91, CCDC92, CCN2, CCND2, CCNG1, CD109, CD82, CD9, CD99, CDH10, CDH22, CDH9, CDK13, CDKL1, CDYL, CENPF, CEP15, CETN2, CHID1, CHMP2B, CHRNA3, CIBAR1, CIT, CKAP5, CLDN20, CLDN24, CLDND1, CLGN, CLOCK, CLSTN1, CNTN1, COG6, COL4A5, COLEC12, CP, CPLX3, CRBN, CREB5, CRHR1, CRTAC1, CRTC1, CRY1, CRYBG3, CRYM, CSGALNACT1, CSNK1G1, CSNK1G3, CSRP1, CUL2, CUL3, CWF19L1, CYBA, CYP27A1, CYTH3, DAB2, DCAF17, DCLK2, DCP1A, DCUN1D2, DCUN1D3, DENND5A, DENR, DGKI, DGLUCY, DHX8, DIMT1, DIPK1C, DLG1, DMGDH, DNAJB14, DOCK9, DOT1L, DPY19L3, DRD3, DTL, DVL1, DYNC2LI1, EAF1, EAF2, EFL1, EFNA5, EFR3A, ELAVL1, ELF1, ELMO1, ELOVL4, ENAH, ENPP2, ENTPD1, EPAS1, EPB41L3, EPS15L1, ERCC3, ERCC8, ERICH1, ERO1A, ETNPPL, ETV5, EWSR1, EXOC6, EZH2, F2RL2, FA2H, FAM184A, FAM20C, FAM221A, FAM234B, FAM89A, FASTKD3, FAT2, FBXO34, FDFT1, FDXR, FECH, FGF10, FHOD1, FIBCD1, FILIP1, FILIP1L, FN1, FOXP4, FTO, FZD9, GAB1, GAB2, GABRG1, GALC, GALNT18, GDPD1, GGACT, GJE1, GLCCI1, GLDN, GLIPR1, GLIPR2, GLRX3, GNAL, GNAO1, GNL3, GPALPP1, GPR139, GPR22, GPR52, GPRC5B, GRIN1, GRM3, GRM7, GRPEL2, GSKIP, GTF2A1, GTF2H1, GUCD1, H1-0, HABP4, HBA1, HBS1L, HDAC11, HDAC9, HEG1, HFM1, HHIPL1, HHIPL2, HLCS, HNRNPA0, HNRNPA2B1, HOXA5, HS1BP3, HS6ST1, HSD17B12, HSD17B4, HTR1A, HTR1D, ID2, ID4, IFITM10, IFT88, IKBIP, INCENP, INO80, IP6K2, IRX3, IRX5, ISOC1, ITPR1, ITPR2, ITPRID2, IWS1, JADE3, JUN, KANK1, KATNB1, KBTBD3, KCNA4, KCNAB1, KCNC4, KCNIP4, KCNJ11, KCNN2, KCTD21, KCTD5, KDM4A, KDM6A, KIAA1549L, KIF26A, KLF2, KLHDC3, KLHL29, KLHL32, KMT2E, KMT5B, KPNA5, LAMA2, LAMA4, LAPTM4B, LBH, LCOR, LDB2, LEMD3, LHX1, LHX6, LIPG, LITAF, LPCAT1, LRP12, LRP8, LRRC40, LRRC8B, LRRFIP2, LSM1, LUC7L, LYPLA1, LZIC, MADD, MAF, MALT1, MAMDC2, MAML1, MANEAL, MAP3K14, MAP4K3, MAP6, MAPKBP1, MAST3, MATCAP1, MC5R, MCF2L, MCOLN3, MCUR1, MED13L, MEGF10, MERTK, MGAT5, MIB1, MIGA2, MINAR1, MINPP1, MKNK1, MLF2, MMP16, MMP17, MPLKIP, MPP2, MPPED2, MRPS18C, MRPS25, MRPS5, MSH6, MTERF2, MTFR2, MTMR6, MTMR9, MTSS2, MTURN, MTX3, MYBBP1A, MYO6, MYOM1, NALF1, NAPEPLD, NAXD, NCAPD3, NCEH1, NDE1, NDNF, NDUFA12, NEXN, NFATC2, NFATC3, NGB, NHERF1, NHSL2, NICN1, NICOL1, NKAIN3, NME6, NMU, NOS1AP, NPTXR, NR1H3, NR2F2, NR4A2, NRG1, NRK, NSG2, NSMCE4A, NT5C3A, NTNG2, NUAK1, NUCB2, NUDT9, NUP153, NUSAP1, ODF2, OPCML, ORAI1, OSTM1, OTOS, OTULIN, PACSIN2, PAK5, PAM16, PARD3B, PAX2, PCDH19, PCDH7, PCDH9, PCK1, PCMTD1, PCSK7, PCYT2, PDCD10, PDE1A, PDE3B, PDK1, PDZRN4, PEX11B, PEX3, PHACTR1, PHGDH, PHLDB1, PICALM, PLA2G7, PLEKHA7, PLXNA2, PNISR, PNPLA4, POLD1, POP4, PPM1M, PPP1R16B, PPP1R7, PPP3CA, PPP4R4, PPWD1, PRKAR2B, PRMT3, PROC, PROSER2, PRPF39, PRR5, PRR5L, PRSS12, PSMB1, PSMF1, PTBP2, PTCH1, PTK2, PTK2B, PTPDC1, PTPRE, PTPRM, PTPRT, PTPRU, PTTG1, PUS7, QKI, QSER1, RAB38, RAB3IP, RAB5A, RAB6B, RAMP1, RANBP2, RAPGEF4, RAPGEF5, RASL10B, RBL1, RBP1, RELL1, RER1, RERGL, REV3L, RGL1, RGP1, RGS14, RGS17, RGS2, RGS3, RGS7BP, RGS9, RHOBTB1, RHOBTB3, RHOU, RIC8A, RIMS1, RNF11, RNF13, RNF141, RNF168, RNF38, ROCK2, RPE65, RPS6KA3, RPUSD1, RYK, SASH1, SCAF8, SCAMP1, SCARF2, SCG3, SCRT2, SDF4, SEC22B, SEC22C, SEMA6A, SEPTIN3, SEPTIN5, SERTAD2, SFRP1, SFSWAP, SH3BGRL3, SH3GL2, SH3GL3, SHC2, SHF, SHISA2, SIAH3, SIPA1L1, SIPA1L2, SKAP2, SLAIN1, SLC12A2, SLC12A3, SLC13A4, SLC16A3, SLC17A5, SLC33A1, SLC35D3, SLC35F4, SLC36A1, SLC39A9, SLC46A3, SLC60A2, SLC68A1, SLC7A11, SMARCAD1, SMCHD1, SMIM3, SMYD3, SNTG1, SNX16, SOX2, SOX21, SOX5, SOX8, SOX9, SPAG9, SPOCK3, SPOUT1, SPPL2A, SPRY2, SRD5A3, SRP54, SRSF6, SS18, ST6GALNAC5, ST8SIA2, ST8SIA5, STARD5, SUPT20H, SUSD4, SVEP1, SYNCRIP, SYT6, TAFA1, TAFA3, TAPT1, TAS1R1, TBC1D1, TBC1D10A, TBC1D22A, TBC1D22B, TBC1D5, TDG, TECPR1, TECR, TEKT1, TFAP2B, TGFB3, THSD7B, TIAL1, TIGAR, TIPIN, TLCD5, TLE2, TMEM108, TMEM120B, TMEM121, TMEM132E, TMEM178A, TMEM196, TMEM63A, TMEM64, TMTC2, TNFRSF6B, TNNT3, TNS1, TOM1L1, TOX, TOX3, TPRG1L, TRAK1, TRAPPC10, TRIM23, TRMT9B, TRPM1, TSEN54, TSPAN18, TTC7A, TTL, TTLL1, TUBGCP6, TULP2, TWF2, UBE2D1, UBE4B, UBIAD1, UPF3A, UQCR11, USH1C, USP34, USP45, USP49, USP6NL, USP8, USPL1, UTP18, VASH1, VGLL3, VMP1, VPS36, VPS37B, VXN, WARS1, WASHC3, WDR33, WDR70, WDR91, WDSUB1, WEE1, WNT4, WNT7A, YAF2, YEATS4, YTHDF3, ZBTB10, ZBTB33, ZBTB34, ZC3H14, ZCCHC14, ZCCHC24, ZCCHC4, ZER1, ZFAND3, ZFAT, ZFYVE19, ZFYVE28, ZMYM2, ZNF143, ZNF281, ZNF407, ZNF488, ZNF503, ZNF536, ZNF609, ZNF639, ZNF644, ZNF804A, ZNF830, ZSWIM5, ZSWIM6
Column: 12864_2018_4578_MOESM1_ESM.xlsx-Table_S15-Unnamed_5

Genes (298): AAMDC, ABL2, ABLIM2, ACTN1, ADAM22, ADCY2, AFDN, AGFG1, AK1, AKAP5, AMACR, AP2A2, APC, APP, AQP3, ARHGAP6, ARID5B, ARK2C, ARL6IP5, ASAP2, ASIC1, ASTN1, ATMIN, ATOSA, ATP2B1, ATP5F1D, B3GALT1, BICD1, BLVRA, BOC, BORCS6, BRS3, C3orf18, CA2, CAAP1, CABIN1, CACNA2D3, CALM1, CBX4, CD247, CDC16, CDC42BPB, CDH2, CDYL2, CELF5, CELSR3, CEP170B, CERS6, CMSS1, CNRIP1, CNTN6, CPEB1, CPSF7, CRMP1, CUEDC1, CYLD, DACT2, DCAF1, DENND2A, DESI2, DGKB, DGKQ, DNAJC10, DPYSL4, DUSP4, E2F5, ECE2, EFNB2, EPS8, ERO1B, ETNK1, FAM107B, FAM110B, FAM169A, FAM81A, FBXL4, FBXO11, FLRT3, FNDC3A, FNDC4, FNIP1, FRMPD3, FUT4, FXN, GBX1, GDAP1, GFER, GLI3, GPD1L, GRK3, GRM8, GSE1, GTF2IRD1, HMCES, HS6ST2, HTR4, IAPP, ICA1, IGF2BP3, IL11RA, IL16, INIP, INSR, ISL1, JAG1, JARID2, JAZF1, KALRN, KATNAL1, KAZN, KCNN3, KCNRG, KDM2B, KHDRBS2, KIAA1958, KLHL28, KLHL3, LAMP5, LANCL2, LMLN, LRFN5, LYPLAL1, MAFK, MAP2, MAP3K13, MAP3K2, MAPK6, MARCHF4, MBNL1, MBNL2, ME1, MEF2D, MFAP3, MIA3, MLYCD, MPC2, MPHOSPH6, MSI2, MT-CYB, MTMR10, MTNR1A, MXD4, NALCN, NAP1L1, NATD1, NAV3, NBEA, NCAM2, NCOR2, NDEL1, NDUFA5, NEDD4, NEK10, NEO1, NHERF2, NINJ2, NLGN4Y, NMT2, NPTX2, NTN4, NTNG1, NUS1, NYAP2, ODF2L, OLFM3, OMG, ONECUT2, ORMDL2, OXCT1, P3H3, P4HTM, PATZ1, PAWR, PAX3, PCDHA10, PCP4, PCSK2, PDXK, PELI2, PIAS4, PIK3C2A, PIP4K2B, PITPNM2, PLAG1, PLK2, PLPP7, POLA1, POLDIP3, POMT2, PPP2R2D, PREX1, PRKAR2A, PRKCB, PRKG1, PTGR3, PTMA, PTPN12, PTPRA, PXYLP1, RAB3B, RAB40C, RADX, RALGAPA1, RAP1GAP, RAP2A, RAPH1, RBBP6, RBM12B, RBM15B, RELT, RGMB, RIC8B, RND3, RNF103, RNF146, RTN1, RUNX1T1, S1PR3, SCHIP1, SESN3, SFMBT2, SGMS1, SGSM1, SHISAL2A, SIK2, SLC16A7, SLC27A6, SLC2A3, SLC5A3, SLC6A1, SLC6A8, SLIT2, SLITRK2, SLITRK3, SLITRK4, SNU13, SNX3, SNX7, SOD1, SOSTDC1, SRGAP2, SSR1, SSX2IP, ST13, ST6GAL2, STAT5B, STMN2, SULF2, SYNE1, SYTL4, TACC2, TBC1D15, TBC1D30, TENT5A, TET2, TGIF1, THRB, TICRR, TIMM13, TIPARP, TLE5, TMED8, TMEM131L, TRHDE, TRPM3, TSKU, TTC38, TUBA4A, UBXN2A, UHRF2, UQCRFS1, USP10, USP13, USP22, USP31, UST, VASN, WDR1, WHRN, WNK1, WSB1, WSCD1, XKRX, XPR1, XRN1, YIPF6, YPEL2, YWHAG, ZDHHC13, ZDHHC2, ZFAND6, ZFHX4, ZMAT4, ZNF280D, ZNF292, ZNF346, ZNF704, ZNF839
Column: 12864_2018_4578_MOESM1_ESM.xlsx-Table_S15-Unnamed_6

Genes (140): ADRA1D, ADRA2A, ADRA2B, ADRA2C, AVPR1A, CDH10, CDH11, CDH13, CDH18, CDH19, CDH2, CDH22, CDH4, CDH5, CDH6, CDH7, CDH8, CDH9, CHRM3, CHRNA1, CHRNB3, CNR1, DRD1, DRD3, FLRT2, FLRT3, GABBR2, GABRA1, GABRA2, GABRA3, GABRA4, GABRA5, GABRB1, GABRB2, GABRB3, GABRD, GABRE, GABRG1, GABRG2, GABRG3, GABRR1, GABRR2, GRIA1, GRIA2, GRIA3, GRIA4, GRID1, GRID2, GRIK1, GRIK2, GRIK3, GRIN1, GRIN2A, GRIN2B, GRIN3A, GRM1, GRM2, GRM3, GRM4, GRM5, GRM7, GRM8, HRH3, HTR1B, HTR1D, HTR1F, HTR2A, HTR2B, HTR2C, HTR4, HTR7, ITGA1, ITGA4, ITGA9, LINGO1, LINGO2, LRP8, LRRC4C, MC5R, NEO1, NLGN1, NLGN3, NMUR2, NRP1, NRP2, NRXN1, NRXN3, NTN4, NTNG1, NTNG2, OXTR, P2RX4, P2RY1, P2RY12, P2RY8, PCDH1, PCDH10, PCDH11X, PCDH11Y, PCDH15, PCDH17, PCDH18, PCDH19, PCDH20, PCDH7, PCDH8, PCDH9, PLXNA1, PLXNA2, PLXNA4, PLXNB1, PLXNB2, PLXNC1, PLXND1, RELN, ROBO1, ROBO2, RTN4, RTN4R, RTN4RL1, SEMA3A, SEMA3C, SEMA3D, SEMA3E, SEMA3F, SEMA4A, SEMA4B, SEMA4D, SEMA5A, SEMA6A, SEMA6D, SEMA7A, SLIT1, SLIT2, SSTR4, UNC5A, UNC5B, UNC5C, UNC5D, VLDLR
Column: 12864_2018_4578_MOESM1_ESM.xlsx-Table_S16-Table_S16_Summary_of_in_situ_and_array_data_analyzed_to_assess_gene_regulation_in_Figures_4-9

Paper: PMC5883274 (part 3 of 3)
